Source: Rummagene, which extracts columns of genes from supplementary tables. Genes are given as human symbols even where the study used another organism, and not in the table's order.

Genes (110): ACVR2A, AIMP1, ANOS1, ANXA6, APOBEC3F, AR, AREG, ARG2, AZGP1, BDNF, BMP6, BMP7, BMPR1A, BPIFC, BTK, CAT, CCL18, CCR1, CCR10, CD19, CD1A, CD79A, CDH1, CHP2, CMTM7, CSF3R, CXCL14, CXCR4, DCK, DEFB1, ENDOU, EREG, F2RL1, FAS, FCGR2B, FCGR3B, FGFR2, FOS, GHR, GNAI1, GSK3B, HLA-DOB, HSPA2, HTR3A, ICAM2, IFNAR2, IGF1R, IGH, IGK, IL10RA, IL13RA1, IL16, IL18, IL1RAP, IL20RA, IL21R, IL24, IL2RG, IL36R, IL36RN, IL7, IREB2, ISG20, ITGAL, JAG1, JAK2, LANCL1, LGR4, LTB4R, MALT1, MAPT, MICB, MMP9, MYDGF, NFAT5, NFYB, NOD2, NPR3, NR4A2, OAS1, OGN, PAK6, PDGFC, PDK1, PGRMC2, PIK3CB, PIK3R1, PLCG2, PNOC, PRKCB, PTN, RAC2, RAET1E, RASGRP3, RIGI, RORA, SEMA3C, SLIT2, SLURP1, SORT1, SPINK5, TAPBPL, TGFBR3, TLR3, TNFRSF10C, TNFRSF17, TNFRSF19, ULBP2, VAV1, VAV3
Column: 12967_2020_2616_MOESM4_ESM.xlsx-Sheet1-SYMBOL
Caption: To identify immune-related periodontitis subtypes, 121**4**  Additional file 4: Table S3. The list of cluster specific genes

Genes (675): A2M, ABCC4, ACKR1, ACKR4, ACO1, ACVR1B, ACVR2A, ACVRL1, ADA2, ADAR, ADIPOR2, ADM2, ADRB2, AGRP, AGT, AHNAK, AIMP1, AKT1, AKT3, AMHR2, ANGPT1, ANGPTL1, ANGPTL2, ANGPTL4, ANGPTL6, ANGPTL7, ANOS1, ANXA6, APLN, APLNR, APOBEC3F, APOBEC3G, APOH, AQP9, AR, ARAF, AREG, ARG2, ARRB1, AZGP1, B2M, BACH2, BDNF, BECN1, BID, BIRC5, BMP1, BMP6, BMP7, BMP8A, BMP8B, BMPR1A, BPHL, BPIFC, BST2, BTC, BTK, C3, C3AR1, C5AR1, CACYBP, CALCRL, CALR, CAMP, CANX, CARD11, CASP3, CAT, CBLB, CBLC, CCL11, CCL13, CCL18, CCL19, CCL2, CCL21, CCL23, CCL25, CCL28, CCL4, CCL5, CCL8, CCN1, CCN2, CCR1, CCR10, CCR4, CCR5, CCR6, CCR7, CCRL2, CD14, CD19, CD1A, CD1C, CD1D, CD209, CD22, CD247, CD28, CD320, CD3D, CD3E, CD3G, CD4, CD40, CD40LG, CD48, CD70, CD72, CD74, CD79A, CD79B, CD81, CD86, CD8A, CDC42, CDH1, CDNF, CETP, CHGB, CHP1, CHP2, CHUK, CIITA, CKLF, CLCF1, CLDN4, CLEC4M, CMKLR1, CMTM3, CMTM7, COLEC12, CR2, CRABP1, CRLF1, CSF1, CSF1R, CSF2, CSF2RA, CSF2RB, CSF3, CSF3R, CSRP1, CST4, CTF1, CTLA4, CTSB, CTSE, CTSG, CTSL, CTSS, CX3CR1, CXCL1, CXCL12, CXCL13, CXCL14, CXCL16, CXCL2, CXCL3, CXCL5, CXCL6, CXCL8, CXCR1, CXCR3, CXCR4, CXCR5, CXCR6, CYBB, CYSLTR1, DAXX, DCK, DEFA4, DEFB1, DEFB126, DES, DLL4, DUOX1, DUOX2, EBI3, ECD, ECPAS, EDNRA, EGF, EGFR, ELANE, ENDOU, ENG, EPO, EPOR, ERAP1, EREG, ESM1, ESR1, ESR2, ESRRA, F2R, F2RL1, FABP3, FABP4, FABP5, FAS, FASLG, FCER1G, FCGR2B, FCGR3B, FCGRT, FGF14, FGF2, FGF6, FGFR1, FGFR2, FGFRL1, FGR, FLT1, FLT3, FOS, FPR1, FPR2, FURIN, FYN, GAL, GAST, GBP2, GDF11, GDF15, GDF7, GHR, GHRL, GKN1, GLP2R, GMFG, GNAI1, GNLY, GNRH1, GNRHR, GPER1, GPHB5, GPR32, GRB2, GRK2, GRN, GSK3B, GUCA2A, GZMB, HCK, HCST, HDAC1, HFE, HGF, HLA-DOB, HMGB1, HMOX1, HNF4G, HRAS, HSP90AA1, HSPA2, HSPA4, HSPA5, HTR3A, HTR3B, ICAM1, ICAM2, ICOS, IDO1, IFIH1, IFITM1, IFNA1, IFNA17, IFNAR1, IFNAR2, IFNE, IFNGR1, IFNGR2, IFNK, IFNL2, IGF1, IGF1R, IGF2R, IGH, IGK, IKBKG, IL10, IL10RA, IL10RB, IL11, IL12RB1, IL12RB2, IL13RA1, IL15, IL15RA, IL16, IL17A, IL17B, IL17RA, IL17RB, IL17RC, IL18, IL18R1, IL18RAP, IL19, IL1A, IL1B, IL1R2, IL1RAP, IL20, IL20RA, IL21R, IL22RA1, IL24, IL26, IL27RA, IL2RA, IL2RB, IL2RG, IL32, IL36R, IL36RN, IL38, IL3RA, IL4R, IL5RA, IL6, IL6ST, IL7, IL7R, ILK, INHBA, INHBB, INHBC, INHBE, INPP5D, INS, INSL5, INSR, IREB2, IRF1, IRF3, IRF5, IRF7, ISG20, ISG20L2, ITGAL, ITGB2, ITK, JAG1, JAK2, JUN, KCNH2, KDR, KIR2DL2, KIR2DL5A, KIR3DL3, KITLG, KL, KLRC3, KLRD1, KRAS, LALBA, LANCL1, LAT, LBP, LCK, LCN2, LCN8, LCNL1, LCP2, LEPR, LGMN, LGR4, LGR5, LIF, LILRB3, LIMS1, LMBR1L, LRP1, LTA, LTB, LTB4R, LTBP1, LTBP2, LTBP3, LTF, LYN, LYZ, MALT1, MANF, MAP2K1, MAP3K14, MAPK1, MAPK14, MAPT, MARCO, MASP1, MC1R, MC3R, MC4R, MCHR1, MDK, MICB, MMP12, MMP9, MR1, MSR1, MTNR1A, MUC4, MUC5AC, MX1, MYDGF, NCK2, NCOR2, NCR1, NCR2, NCR3, NDP, NDRG1, NENF, NEO1, NFAT5, NFATC1, NFATC3, NFATC4, NFKBIE, NFYA, NFYB, NLRX1, NMB, NOD1, NOD2, NOS1, NOX4, NPFF, NPPA, NPPC, NPR1, NPR3, NR1D2, NR1H2, NR1H3, NR1I2, NR2C2, NR2F1, NR2F2, NR3C1, NR4A1, NR4A2, NR5A2, NRP1, NRP2, NRTN, NTF3, OAS1, OGFR, OGN, OLR1, ORM1, OSGIN1, OSMR, PAK2, PAK3, PAK6, PCSK2, PDCD1, PDGFA, PDGFB, PDGFC, PDGFD, PDGFRA, PDGFRB, PDGFRL, PDIA2, PDIA3, PDK1, PENK, PF4, PF4V1, PGF, PGRMC2, PIK3CB, PIK3CD, PIK3CG, PIK3R1, PIK3R3, PIK3R5, PLA2G2A, PLAAT4, PLAU, PLAUR, PLCG1, PLCG2, PLSCR1, PLTP, PLXNA2, PLXNA3, PLXNA4, PLXNB1, PLXNC1, PLXND1, PML, PMP2, PNOC, PPARD, PPBP, PPIA, PPP3CC, PRDX2, PRF1, PRKCA, PRKCB, PRKCG, PRKCQ, PRLR, PRTN3, PSMB8, PSMC1, PSMC2, PSMC5, PSMC6, PSMD1, PSMD10, PSMD11, PSMD14, PSMD2, PSMD4, PSMD5, PSMD6, PSMD7, PSME1, PSME3, PTAFR, PTGDR, PTGDS, PTGER2, PTGER3, PTGER4, PTGFR, PTGS2, PTHLH, PTK2B, PTN, PTPN11, PTPN6, PTPRC, PTX3, RAC1, RAC2, RAET1E, RARA, RARB, RASGRP3, RBP5, RELB, RFX5, RFXANK, RFXAP, RIGI, RLN3, RNASE2, ROBO3, RORA, RXRA, RXRB, S100A10, S100A3, S100A6, S100A9, S100B, S100P, S1PR1, S1PR2, SCG2, SCT, SDC2, SECTM1, SEMA3C, SEMA3E, SEMA3G, SEMA4A, SEMA4C, SEMA6A, SEMA6B, SEMA6D, SERPIND1, SFTPD, SH2D1A, SH2D1B, SH3BP2, SHC1, SHC2, SKIC2, SLC11A1, SLC29A3, SLC40A1, SLIT2, SLPI, SLURP1, SOCS1, SOCS3, SOD1, SORT1, SPINK5, SSTR2, STC1, STC2, STING1, SYK, TANK, TAPBP, TAPBPL, TEK, TG, TGFA, TGFB1, TGFB2, TGFB3, TGFBR2, TGFBR3, THBS1, TIE1, TINAGL1, TK2, TLR1, TLR2, TLR3, TLR4, TLR7, TLR8, TMPRSS6, TMSB4X, TNC, TNFRSF10A, TNFRSF10C, TNFRSF11A, TNFRSF11B, TNFRSF13B, TNFRSF13C, TNFRSF14, TNFRSF17, TNFRSF18, TNFRSF19, TNFRSF1B, TNFRSF21, TNFRSF25, TNFRSF4, TNFRSF9, TNFSF10, TNFSF11, TNFSF13, TNFSF13B, TNFSF8, TPM2, TRAF3, TRIM27, TRIM5, TSHR, TUBB3, TXLNA, TYK2, TYROBP, ULBP2, UNC93B1, VAV1, VAV2, VAV3, VCAM1, VEGFA, VEGFC, VIM, VIP, VIPR2, XCL1, XCR1, ZAP70, ZC3HAV1, ZYX
Column: 12967_2020_2616_MOESM3_ESM.xlsx-Sheet1-id
Caption: and 702 of them were significantly related to periodontitis (FDR < 0.05) (Additional file **3**)  Additional file 3: Table S2. The list of univariate logistc regression analysis for immune genes related to periodontitis

Paper: PMC7672958
